Paper: PMC6048808
Source: Rummagene, which extracts columns of genes from supplementary tables. Genes are given as human symbols even where the study used another organism, and not in the table's order.

Column: 12906_2018_Article_2223.nxml--Genes
Caption: CA, USA. The list of primers used in this study is shown in Table **1**  Primers sequences of target genesH1RPKCIKK-βIκB-αNF-κβc-RafMEKERKGAPDH
Genes (5): GAPDH HRH1 MAP2K7 PRRT2 RAF1
